Paper: PMC10716827
Gene lists read by software from the paper's tables and supplementary files (Rummagene). Names were converted to human gene symbols, whatever the organism studied; row order is not kept.

Column: giad106.nxml--Gene
Caption: the 60 driver candidates and the genes in CGC, and a total of 23 (3**8**)  Twenty-three driver candidates of “gene level” of lung adenocarcinomaBARD1CHD3EGR1FLT1GLI2GLI3GRB2HOXA5IGF1RLYNMAPK9NEBNR3C1PPP3CAPRKCAPRKCBPRKDCPTK2BSMARCA2SP1STAT1TAF1VCAN
Genes (23): BARD1, CHD3, EGR1, FLT1, GLI2, GLI3, GRB2, HOXA5, IGF1R, LYN, MAPK9, NEB, NR3C1, PPP3CA, PRKCA, PRKCB, PRKDC, PTK2B, SMARCA2, SP1, STAT1, TAF1, VCAN
